Gene lists read by software from the paper's tables and supplementary files (Rummagene). Names were converted to human gene symbols, whatever the organism studied; row order is not kept.

Genes (7): CD19, CD4, CD80, CD86, CD8A, IL2, PTPRC
Column: nn6c13208_si_001.pdf-2-Target

Paper: PMC13811516
